Gene lists read by software from the paper's tables and supplementary files (Rummagene). Names were converted to human gene symbols, whatever the organism studied; row order is not kept.

Genes (322): A2M, ABCB7, ABCC11, ABCC2, ABCC6, ABCD1, ABCD3, ABCG8, ACADSB, ADAMTS10, ADCY10, ADCY5, ADD1, AFG3L2, ALDH7A1, ALG13, ALG3, ANK1, AR, ARCN1, ARHGEF10, ARID1B, ASPN, ATAD3A, ATN1, ATP7B, ATXN1, B3GALT6, BACH2, BCKDHB, BCL11B, BEST1, BLNK, BPTF, BRF1, BTD, C19orf25, C1R, C3, C6, CACNA1A, CACNA1G, CACNA1H, CACNA2D2, CALCRL, CAPN10, CCNK, CCT5, CD247, CD36, CD3E, CD55, CDH11, CDHR1, CDKL5, CENPT, CEP290, CFAP44, CFAP70, CFTR, CHKB, CHRNE, CNGB3, CNOT1, COL1A1, COL2A1, COL4A1, COL5A1, COL7A1, CP, CPA6, CR1, CR2, CRLF1, CSNK1D, CTNNA3, CTNS, CWF19L1, CYP1B1, CYP2A6, DCHS1, DISC1, DMP1, DNAAF5, DNAH17, DNAJB11, DNM2, DSG4, DYSF, EIF4G1, ENPP1, EPB41L1, EPHB4, EPHX1, ERCC6, ERCC8, ERF, ESPN, EXPH5, EXT1, FANCI, FASLG, FDX2, FH, FKRP, FLG, FLNB, FLVCR1, FMN2, FOXA2, FOXC1, FOXL2, FTCD, GARS1, GATA5, GJA1, GJB2, GNPAT, GRIN2D, GRM6, GSX2, H6PD, HCFC1, HCN1, HEPHL1, HERC1, HERC2, HLA-A, HLA-DQB1, HLA-DRB1, HMCN1, HMX1, HSPG2, HYDIN, IGHMBP2, IGLL1, IKBKG, IL10RB, INTU, IRS2, IRS4, ITGB2, ITPR3, JUP, KCNC3, KDSR, KIF1C, KIF7, KL, KLC2, KMT2B, KRT1, KRT3, KRT81, LAMA2, LFNG, LIMA1, LINS1, LRP1, LRP5, MAFA, MED25, MFHAS1, MLH1, MMP21, MN1, MNS1, MNX1, MRPS22, MSH6, MSR1, MUC5B, MYO15A, MYO3A, NADSYN1, NCF2, NCOA6, NDUFB8, NDUFS1, NECTIN4, NFKB2, NIPSNAP3A, NKX2-1, NLGN4X, NLRP3, NOVA2, NPR3, NR1H4, NTN1, NUBPL, OBSL1, ODAD3, OPLAH, ORAI1, OSMR, OTOA, OTOF, OTOG, P3H1, P4HA2, PAH, PANK2, PAPSS2, PCLO, PCNT, PCSK4, PDE11A, PDE6B, PDE8B, PDGFB, PDP1, PDX1, PIEZO1, PIK3R2, PKHD1, PLCB3, PLD1, PLOD3, POMT2, POU3F3, PPM1D, PRDM12, PRKCG, PRKCSH, PRODH, PROM1, PRSS1, PSEN2, PSPH, PTGIS, PTH1R, PYGM, RECQL4, RERE, RET, RIMS2, RLIM, RNF213, RNF216, ROBO2, RP1L1, RYR1, RYR2, SBF1, SCN2A, SCNN1A, SCNN1G, SDHA, SEC63, SEMA7A, SETD1A, SETD1B, SH3KBP1, SHPK, SIGMAR1, SIPA1L3, SIX6, SLC19A3, SLC1A3, SLC26A3, SLC4A1, SLC5A2, SLC6A19, SLC6A5, SLC9A9, SLX4, SMARCAL1, SMARCD1, SMO, SNRNP200, SOX10, SOX5, STAT1, STK11, STRC, SVIL, TAF1, TANC2, TBCE, TBL1X, TBX4, TCHH, TCIRG1, TENM4, TET3, TEX14, TGDS, TJP2, TMEM165, TNFRSF13B, TNIK, TPCN2, TPO, TRIM37, TRIM71, TSPEAR, TTN, TUBB8, TUBGCP2, UBA1, UBE3B, UGDH, UGT1A1, UNC80, VARS2, VPS11, VPS13A, VPS13D, VPS51, VSX1, WASHC5, WHRN, WNK1, WWOX, XDH, XPNPEP3, XYLT1, YY1, ZFHX4, ZFPM2, ZIC2, ZSWIM6
Column: Data_Sheet_2.XLSX-DX1616_21D03390595-1-Unnamed_4
Caption: DNMBP c.3410G > A/p.Arg1137Gln on chromosome 10 and the NHS c.350C>G/p.Ala117Gly on chromosome X (**Supplementary Data Sheet 2**)  Click here for additional data file

Genes (311): A2M, ABAT, ABCA4, ABCD1, ACAD9, ACADSB, ACAN, ADAM17, ADGRV1, ADH1C, AHI1, AKAP9, ALDH3A2, ALDH6A1, ALG2, ALOXE3, ANK1, ARHGEF10, ARID1B, ARSA, ASPN, ATAD3A, ATN1, ATP2B3, ATP6V1B1, ATXN1, ATXN10, ATXN3, B3GALT6, BACH2, BARD1, BCKDHB, BCOR, BEST1, BMP2, BOC, C1R, C4A, CACNA1B, CACNA1G, CAMK2A, CANT1, CC2D1A, CD3E, CD46, CD81, CDH11, CDK13, CDKL5, CENPE, CENPT, CEP290, CFI, CFTR, CILP, CLCN1, CNTNAP3, COL27A1, COL2A1, COL4A1, COL4A2, COL6A3, COLGALT1, COQ7, CPN1, CR1, CRTAP, CSNK1D, CYP1B1, DBT, DCHS1, DHTKD1, DICER1, DMD, DMGDH, DNA2, DNAAF1, DNAAF5, DNAH17, DNAI2, DNAJB11, DNMBP, DRC1, DSG4, EBF3, EIF4G1, ENPP1, EPB41L1, EPHX1, ERF, ESRP1, ESRRB, EXT1, F9, FA2H, FANCD2, FANCM, FBXO11, FECH, FEZF1, FH, FLG, FLT4, FOXA2, FOXD3, FYB1, GATA3, GBA1, GBE1, GCKR, GJA1, GJB2, GJC2, GLE1, GLUD1, GP1BB, GPRASP2, GRIN1, GSR, GSX2, HAX1, HCFC1, HECW2, HEPHL1, HERC2, HLA-A, HLA-DQB1, HLA-DRB1, IFT80, IGF1R, IGLL1, IHH, ILDR1, INTU, IRF2BP2, IRF8, IRS4, IRX5, ITGA8, ITGB2, ITPR3, JPH1, JUP, KATNIP, KCNE1, KCNMA1, KDR, KIDINS220, KIF14, KLC2, KMT2A, KMT2B, KMT2C, KMT2E, KRT6C, KRT81, LAMA4, LAMC1, LARS1, LGI1, LRP1, LYST, MAPK8IP1, MAPKAP1, MCCC2, MFHAS1, MFSD2A, MNX1, MSN, MUC5B, MYH3, MYH8, MYO15A, MYO9A, MYSM1, NADSYN1, NCOA6, NDUFB10, NEFH, NF1, NHS, NID2, NKX2-1, NOVA2, NPHS1, NR1H4, NR2E3, NTN1, OBSCN, ODAD1, ODAD3, OPTN, OTC, OTOA, P4HA2, PAH, PAX9, PCLO, PDE8B, PDX1, PEX12, PGM1, PGR, PIGA, PIK3R2, PIKFYVE, PISD, PKD1L1, PKLR, PKP1, PLD1, PLOD3, PMFBP1, POLD1, POLE, POLG, POMGNT2, POU3F3, PRDM12, PRDM8, PRF1, PRKAG2, PRKDC, PRODH, PRPF8, PRSS1, PSPH, PSTPIP1, PTPN23, PTPRQ, PYGM, RAB33B, RAPSN, RARB, RARS1, RASA1, RIMS2, RIT1, RNF216, RP1L1, RPGR, RUNX2, RYR1, SACS, SBF1, SCNN1A, SDHA, SEC63, SELENON, SERPINA7, SHANK3, SIPA1L3, SLC13A5, SLC17A5, SLC24A4, SLC26A3, SLC30A10, SLC7A9, SLC9A3, SLC9A9, SMARCD1, SMO, SNRNP200, SPTAN1, STK11, STRC, SYNE1, TAF1C, TBCD, TBCE, TDRD9, TENM4, TENT5A, TGDS, TGM6, TKFC, TNFRSF13B, TNIK, TNNT3, TNRC6A, TOP3A, TPCN2, TPMT, TPO, TREX1, TRIM71, TRIO, TRPA1, TRPV3, TTN, TUBB8, TUBGCP2, UBE3B, UGT1A1, USH2A, VARS2, VAX1, VEGFC, VHL, VPS11, VPS13D, VSX1, WHRN, WNK1, WNT4, XYLT1, ZBTB24, ZFHX4, ZNF141, ZNF341, ZNF469
Column: Data_Sheet_1.XLSX-DX1616_21D03390594-1-Unnamed_4
Caption: in SIPA1L3 that is thought to be associated with cataract as revealed by WES (**Supplementary Data Sheet 1**)  Click here for additional data file

Paper: PMC8481882
